Gene lists read by software from the paper's tables and supplementary files (Rummagene). Names were converted to human gene symbols, whatever the organism studied; row order is not kept.

Genes (5): MFN1, GBP1, DNM2, MX1, OPA1
Column: 41467_2023_40043_MOESM1_ESM.pdf-2-Protein
Caption: backbone contacts with amino acids R53 and G54 to the GTP α-phosphate (Supplementary Fig. **1a**)  Supplementary Information

Genes (29): IL9, TNF, IL6, BTC, IL17A, CCL2, IL18, CCL11, CXCL5, TNFSF13B, IL13, IL31, VEGFA, IL22, CCL7, IL15, CXCL1, CCL3, IL5, CCL5, IL7, IL27, IL2, IL3, CCL4, CXCL10, LIF, IL10, IL4
Column: 41467_2023_40043_MOESM4_ESM.xlsx-Fig_6j-Fig_6j; 41467_2023_40043_MOESM4_ESM.xlsx-Fig_6j-Unnamed_10; 41467_2023_40043_MOESM4_ESM.xlsx-Sup_Fig_10m-Supplementary_Fig_10m_Tall_results_of_48-plex_Immune_Monitoring_panel_after_0_3mg_LPS; 41467_2023_40043_MOESM4_ESM.xlsx-Sup_Fig_11e-Supplementary_Fig_11e_Mouse_CT_vs_LPS_0_3mg_volcano_plot; 41467_2023_40043_MOESM4_ESM.xlsx-Sup_Fig_11e-Unnamed_9

Genes (10): IL31, IL9, IL27, IL2, IL17A, IL15, TNFSF13B, IL18, TNF, IL6
Column: 41467_2023_40043_MOESM4_ESM.xlsx-Sup_Fig_11a-Supplementary_Fig_11a_All_inflammatory_markers_from_immunoplex_data

Paper: PMC10356917
